Paper: PMC8261504 (part 85 of 183)
Source: Rummagene, which extracts columns of genes from supplementary tables. Genes are given as human symbols even where the study used another organism, and not in the table's order.

Column: ADVS-8-2101458-s006.xlsx-S_Table_8_1_TCGA-Unnamed_42
Caption: Supporting Table 8.1  Click here for additional data file
Genes (2402): AARS2, ABCA1, ABCA6, ABCB4, ABCB9, ABCC5, ABCD3, ABCE1, ABCG5, ABHD14B, ABI1, ABI3BP, ABITRAM, ABL1, ACACA, ACADL, ACD, ACKR3, ACLY, ACOX3, ACP5, ACSL3, ACTA1, ACTA2, ACTB, ACTG1, ACTG2, ACTN1, ACTN2, ACTN4, ADAM23, ADAM28, ADAMDEC1, ADAMTS13, ADAMTS8, ADAMTS9, ADARB1, ADCY1, ADGRE2, ADGRG3, ADH5, ADIPOQ, ADM, ADRM1, ADSL, AEBP2, AFG3L2, AFP, AGL, AGO2, AGPAT5, AGR2, AGRN, AGTPBP1, AGTR2, AGTRAP, AHCY, AHDC1, AIFM1, AIMP2, AIRE, AJAP1, AK2, AKAP5, AKIRIN1, AKR1B10, AKT1, AKT2, ALAS1, ALB, ALDH18A1, ALDH1A2, ALDH2, ALDH3A2, ALDH5A1, ALDH6A1, ALDOB, ALDOC, ALG14, ALG8, ALOX12, ALOX5, ALYREF, AMD1, AMMECR1, AMOTL2, AMPD3, AMPH, AMT, ANK1, ANK3, ANKRD11, ANKRD28, ANKS1A, ANLN, ANP32B, ANP32E, ANXA1, ANXA2, ANXA3, ANXA5, ANXA6, ANXA8L1, AP2A1, AP2A2, AP2M1, AP3S2, APBA1, APEX2, APH1A, API5, APLP1, APOA1, APOBEC3C, APOD, APOE, APP, AQP3, AQP4, AQP9, ARB2A, ARC, ARF4, ARFGEF1, ARHGAP17, ARHGAP23, ARHGAP4, ARHGAP8, ARHGDIA, ARHGDIB, ARHGEF2, ARHGEF3, ARHGEF37, ARID5B, ARIH1, ARL4C, ARL6IP4, ARNT, ARPC1A, ARPC1B, ARPP19, ARRB1, ARRDC3, ARX, ASAH1, ASAP1, ASAP3, ASB2, ASB4, ASB7, ASCC1, ASF1B, ASIC2, ASPA, ASPDH, ASPM, ATF1, ATF6B, ATG12, ATG16L1, ATN1, ATP10D, ATP13A3, ATP2A1, ATP5F1B, ATP5F1D, ATP5IF1, ATP5MC1, ATP5MG, ATP5MK, ATP5PF, ATP6AP1, ATP6AP2, ATP6V0A2, ATP6V0D1, ATP6V0E1, ATP6V1A, ATP8B1, ATRX, ATXN1, AURKA, AURKB, AXIN2, AZGP1, AZIN1, B2M, B3GNT2, B3GNT7, B4GALT3, BAAT, BAD, BAG3, BAHCC1, BBC3, BBOF1, BBOX1, BBS4, BBS9, BCAR1, BCAT1, BCKDHA, BCL11A, BCL2, BCL2A1, BCL6, BCL7A, BCS1L, BDKRB2, BDNF, BEAN1, BEX3, BHLHE22, BHLHE40, BICD1, BICDL1, BICDL2, BIK, BIRC3, BIRC5, BLMH, BLOC1S5, BMP2, BMP4, BNIP3, BNIP3L, BOC, BPI, BRAF, BRCA1, BRCA2, BRD2, BRF1, BRPF1, BSX, BTC, BTG1, BTG2, BTG3, BTN2A1, BUB1, BUB1B, C11orf24, C1GALT1, C1QC, C1QTNF7, C1S, C1orf116, C2orf68, C7, C8B, CA12, CA3, CA9, CAB39, CABYR, CACNA1G, CACNA2D1, CAD, CADM2, CALB2, CALM1, CALM2, CALM3, CALML5, CALU, CAMK1, CAMK1G, CAMK2A, CAMK2D, CAMKK2, CAMSAP2, CANT1, CAPG, CAPN6, CAPZA2, CARD8, CASP1, CASP3, CASP6, CASP7, CASP8, CASP8AP2, CAT, CAV1, CAVIN1, CAVIN3, CBFA2T2, CBL, CBLB, CBS, CCDC141, CCDC3, CCDC38, CCDC82, CCKBR, CCL11, CCL2, CCL23, CCL27, CCL5, CCN1, CCN2, CCNA1, CCNA2, CCNB2, CCND1, CCND2, CCND3, CCNDBP1, CCNE1, CCNE2, CCNT1, CCNT2, CCR1, CCR3, CCR4, CCR5, CCR6, CCR8, CCT6A, CCT8, CD14, CD19, CD1B, CD1D, CD1E, CD22, CD247, CD28, CD38, CD3E, CD44, CD55, CD59, CD6, CD69, CD80, CD81, CD83, CD86, CD8A, CD8B, CD99, CDC20, CDC26, CDC37L1, CDC42, CDC45, CDCA2, CDCA8, CDH1, CDH15, CDH22, CDHR3, CDK1, CDK13, CDK19, CDK2, CDK2AP2, CDK4, CDK6, CDK9, CDKN1B, CDKN1C, CDKN3, CDO1, CDT1, CELSR2, CEMIP2, CENPA, CENPK, CENPV, CEP164, CERS6, CFAP57, CFAP65, CFD, CFL2, CFP, CGA, CH25H, CHCHD7, CHD1, CHDH, CHEK2, CHFR, CHI3L1, CHL1, CHMP1A, CHMP2A, CHP2, CHRM5, CHRNB2, CHSY1, CIDEC, CIITA, CISH, CKLF, CKS1B, CLASP1, CLDN1, CLDN14, CLDN6, CLEC4A, CLEC4D, CLEC6A, CLGN, CLIP3, CLIP4, CLK1, CLOCK, CLRN3, CLSTN2, CLSTN3, CLU, CNN3, CNOT3, CNOT6, CNOT7, CNPY2, CNR1, COL11A1, COL12A1, COL14A1, COL15A1, COL2A1, COL3A1, COL4A3, COL4A5, COL4A6, COL5A2, COL6A1, COL6A3, COL8A1, COMMD10, COMMD3, COPS2, CORO1A, COTL1, COX6A1, COX7A1, COX7B, COX7C, CP, CPA1, CPB2, CPD, CPE, CPN1, CPS1, CPSF4L, CPSF6, CPXM1, CRABP2, CRADD, CREB1, CREB3L1, CREBBP, CRIP1, CRISPLD1, CRISPLD2, CRK, CRYAA, CRYBG2, CRYL1, CSDE1, CSMD3, CSN2, CSNK1A1, CSNK1G3, CSRP2, CSRP3, CTBP1, CTCF, CTH, CTHRC1, CTNNA1, CTNNB1, CTPS1, CTSB, CTSD, CTSE, CTSH, CTSO, CTSS, CUEDC2, CUL2, CUL5, CUX1, CX3CL1, CX3CR1, CXCL12, CXCL13, CXCL14, CXCL3, CXCL6, CXCL8, CXCL9, CXXC5, CYB5A, CYB5R1, CYB5R4, CYBRD1, CYFIP2, CYP11B1, CYP2B6, CYP2C8, CYP2F1, CYP2S1, CYP3A5, CYP4V2, CYP51A1, CYP7A1, CYP7B1, CYTH1, CYTH2, DAAM2, DAB2, DAG1, DAXX, DBT, DCAF7, DCN, DCX, DCXR, DDB2, DDIT3, DDIT4L, DDX11, DDX17, DDX21, DDX52, DDX60, DECR1, DEFA3, DEFA6, DEFB103A, DEFB124, DEGS1, DERL3, DESI2, DGKB, DGKG, DGKQ, DHCR24, DHDDS, DHFR, DHRS7, DHX40, DHX9, DICER1, DIDO1, DIO3, DIPK2A, DISP2, DKK1, DKK3, DLAT, DLC1, DLG3, DLG4, DLGAP4, DLL3, DMBT1, DMD, DMP1, DMTF1, DMTN, DNAAF10, DNAH1, DNAJB1, DNAJB6, DNAJC6, DNALI1, DNER, DNM2, DNMT1, DNMT3B, DNTTIP2, DOCK1, DOCK4, DOCK9, DOT1L, DPH7, DPM2, DPT, DPYD, DPYSL2, DRAM1, DRC9, DRD2, DRG1, DST, DTYMK, DUOX1, DUSP1, DUSP2, DUSP4, DUT, DVL1, DVL3, DYNLL2, DYRK1A, DYRK3, DZIP1, DZIP3, E2F2, E2F5, EBF3, EBNA1BP2, EBP, ECHS1, ECM1, EDEM3, EDN1, EDNRA, EEF1A1, EEF2KMT, EFEMP1, EFHD1, EFNA2, EFNB3, EFS, EGFR, EGR1, EGR2, EGR3, EGR4, EHHADH, EID2, EIF2A, EIF2AK2, EIF3H, EIF3L, EIF4A2, EIF4B, EIF4EBP1, EIF5, EIF5A, ELAC2, ELAVL1, ELF4, ELF5, ELK4, ELL, ELMO1, ELN, ELOA, ELOB, ELOVL5, EMB, EMG1, EMILIN2, EMP1, ENDOD1, ENO1, ENPP1, ENPP3, ENPP7, EP300, EPB41L3, EPHA3, EPHB1, EPHB2, EPN1, EPOR, EPRS1, EPS8, ERBB3, ERBB4, ERC1, ERCC1, ERCC3, ERCC5, EREG, ERN1, ESR1, ESRRB, ESYT2, ETHE1, ETNK1, ETS1, ETS2, ETV1, EVA1A, EVI2B, EVL, EVPL, EWSR1, EXO1, EXOC2, EXOSC7, EXPH5, EXT1, EXTL1, EZH2, F11, F11R, F13A1, F2R, F8, FAAH, FABP1, FADD, FAH, FAM111A, FAM120AOS, FAM120C, FAM162A, FAM171A1, FAM181B, FAM199X, FAM89B, FAN1, FANCF, FANCG, FASLG, FBLN1, FBLN5, FBN1, FBXL2, FBXO21, FBXO5, FBXW2, FCGR2A, FCGR2B, FCN1, FCRL5, FDFT1, FECH, FEM1B, FERMT1, FES, FGD4, FGF1, FGF14, FGF18, FGF2, FGF20, FGF22, FGF23, FGF4, FGF5, FGF6, FGFR3, FGFR4, FGG, FHL1, FHOD3, FKBP5, FLAD1, FLG, FLNA, FLNB, FLOT2, FLT1, FLT3, FLT3LG, FN1, FN3K, FNTA, FOS, FOSB, FOSL1, FOXC1, FOXM1, FOXO4, FOXP4, FOXS1, FRK, FRMPD4, FST, FTH1, FUBP1, FUCA1, FXYD6, FYB2, FYN, FZD1, FZD10, GAB2, GABARAPL1, GABBR2, GABPB1, GABRQ, GAD1, GADD45A, GADD45B, GALE, GALNT10, GALNT2, GALNT3, GALNTL5, GALT, GARNL3, GAS1, GAST, GATA3, GATAD1, GATD3, GATM, GBE1, GBP1, GBP4, GCAT, GCH1, GDE1, GDF15, GDF3, GDF9, GEM, GET1, GFER, GFPT2, GFRA2, GFRA4, GGT1, GH2, GHR, GIP, GJA10, GJA4, GJA5, GJD2, GKAP1, GLA, GLB1, GLIPR1, GLO1, GLRX, GLS, GLUL, GNA11, GNA14, GNAI1, GNAI3, GNB1, GNB2, GNB3, GNB4, GNG10, GNG12, GNG13, GNG2, GNG3, GNG4, GNG8, GNL1, GNPAT, GOLT1B, GOT1, GP1BB, GPAT4, GPATCH2, GPBAR1, GPC1, GPC3, GPC4, GPI, GPM6B, GPNMB, GPR146, GPR15, GPR162, GPR17, GPR6, GPRIN2, GPT, GPX2, GRAP2, GRB10, GRB7, GREM1, GRIK1, GRIN2B, GRINA, GRK5, GRM6, GRWD1, GSAP, GSC, GSE1, GSK3B, GSN, GSTA2, GSTA3, GSTA4, GSTM1, GSTP1, GTF2A2, GTF2E1, GTF2F1, GTF2H1, GTF2H3, GTF2H4, GTF2IRD2, GTPBP1, GTPBP4, GTSE1, GUCY1A1, GZMA, GZMB, H1-10, H1-2, H1-6, H2AC11, H2AC18, H2AC20, H2AC6, H2AX, H2BC15, H2BC3, H4C15, H4C8, HAGH, HAL, HAND1, HAUS4, HAUS7, HAUS8, HBA1, HCK, HCN1, HCST, HDAC1, HDAC3, HDAC9, HDGF, HDLBP, HEMK1, HES1, HES5, HEYL, HHEX, HIC2, HIF3A, HINT1, HIPK2, HIPK3, HLA-A, HLA-C, HLA-DPA1, HLA-DPB1, HLA-DQA1, HLA-DQA2, HLA-DRB1, HLA-G, HLF, HLTF, HMBS, HMGB2, HMGB3, HMGCS1, HMGN1, HMMR, HMOX1, HNMT, HNRNPLL, HOOK1, HOXA10, HOXA7, HOXA9, HOXB13, HOXB6, HOXC6, HPGD, HPGDS, HPRT1, HRAS, HS3ST4, HS3ST5, HS3ST6, HSD11B1, HSD17B10, HSDL2, HSP90AA1, HSP90AB1, HSP90B1, HSPA12A, HSPA14, HSPA1L, HSPA4, HSPA5, HSPA8, HSPA9, HSPB8, HSPG2, HTATSF1, HTR2A, HTR3A, HTRA1, HYAL2, HYOU1, HYPK, ICAM1, ID1, ID2, ID3, IDH1, IDH3A, IDO2, IDS, IDUA, IER3, IER5L, IFFO2, IFI16, IFI27, IFI27L2, IFI44, IFI44L, IFI6, IFIH1, IFIT2, IFITM2, IFITM3, IFNA13, IFNA17, IFNA8, IFNAR1, IFNG, IFNGR1, IFNGR2, IFRD1, IFT52, IGF1, IGF2, IGF2R, IGFBP2, IGFBP3, IGFBP4, IGFBP7, IGLL1, IGSF6, IK, IKBKB, IL10RA, IL10RB, IL12B, IL16, IL17RA, IL17RB, IL18, IL18R1, IL1A, IL1B, IL1R2, IL1RN, IL23R, IL32, IL36A, IL4R, IL5, IL6, IL6ST, IL7R, ILF3, IMPA2, IMPDH2, INCENP, ING1, ING2, INHBA, INPP4B, INPP5B, INPP5D, INSIG1, INSL4, INTS9, IP6K3, IQGAP2, IQGAP3, IRAG2, IRAK1, IRF1, IRF2, IRF7, IRS1, IRS2, IRX4, ISG15, ISYNA1, ITGA2, ITGA2B, ITGA3, ITGA5, ITGA6, ITGA9, ITGAL, ITGB1, ITGB3, ITGB4, ITGB5, ITGB6, ITGB7, ITIH4, ITM2B, ITPA, ITPKA, ITPKB, ITPR3, ITPRIP, ITSN2, JAK1, JAK2, JAKMIP2, JAM2, JAML, JHY, JKAMP, JPH1, JPT1, JUN, JUNB, JUND, KALRN, KAT2B, KAT6B, KBTBD4, KCMF1, KCNA2, KCNAB1, KCND2, KCNF1, KCNH1, KCNH2, KCNIP4, KCNJ4, KCNK16, KCNK3, KCNK5, KCNMB1, KCTD12, KCTD15, KDELR2, KHSRP, KIF13B, KIF14, KIF1C, KIFC1, KIR3DL2, KIZ, KL, KLF1, KLF10, KLF4, KLHDC1, KLHL42, KLK11, KLRK1, KMO, KNG1, KNTC1, KPNA5, KPNA6, KPNB1, KRT1, KRT12, KRT13, KRT34, KRT6B, KRT80, KRT81, LAG3, LALBA, LAMA1, LAMA2, LAMA3, LAMA4, LAMB1, LAMB2, LAMC1, LAMP2, LAMP5, LAMTOR5, LAT, LATS1, LATS2, LCA5, LCAT, LCK, LCLAT1, LCN2, LCP1, LCP2, LDHA, LDLR, LEF1, LEFTY1, LFNG, LGALS3, LGALS3BP, LGALS4, LGMN, LHFPL5, LHFPL6, LHX2, LHX6, LIF, LIG1, LILRB4, LIN9, LIPH, LITAF, LMCD1, LMNB1, LOXL1, LOXL2, LOXL4, LPCAT3, LPCAT4, LPIN3, LRCH1, LRFN3, LRG1, LRP5, LRP6, LRRC1, LRRN3, LSM11, LSM3, LSM4, LSM7, LTA, LTB, LTBP4, LTBR, LTO1, LUM, LY6G6C, LYN, LYZL6, M6PR, MAD2L1, MAF, MAFF, MAGOHB, MAL, MAML2, MAN1A1, MANBA, MANEAL, MANF, MAP1B, MAP1LC3B, MAP2K1, MAP2K2, MAP2K3, MAP2K4, MAP2K6, MAP3K14, MAP3K5, MAP3K7, MAP3K9, MAP4, MAP4K1, MAP4K4, MAPK1, MAPK10, MAPK11, MAPK13, MAPK15, MAPK3, MAPK7, MAPK8, MAPK9, MAPKAP1, MAPKAPK2, MAPRE1, MARK1, MARK2, MARK3, MARS2, MASP2, MAST4, MAT2B, MAX, MBNL1, MBP, MCF2L2, MCM10, MCM2, MCM3, MCM4, MCM5, MCM6, MCM7, MCM8, MCTS1, MDH1, MDK, MDM2, ME1, ME3, MEA1, MECP2, MED1, MED15, MEF2A, MEF2C, MEGF11, MERTK, METRNL, METTL1, MFAP1, MFAP2, MFAP5, MFGE8, MFSD2A, MGLL, MGP, MGRN1, MGST2, MIA, MIB1, MICAL2, MICALL1, MICU2, MINDY1, MIS18A, MITF, MKNK2, MLEC, MLLT3, MLPH, MLX, MLXIP, MMADHC, MMD, MMP1, MMP10, MMP11, MMP14, MMP15, MMP17, MMP2, MMP3, MMRN2, MNAT1, MNT, MOB4, MOV10L1, MPDU1, MPL, MPPE1, MPPED2, MPST, MRPL1, MRPL11, MRPL28, MRPL33, MRPS18B, MRPS35, MS4A1, MSI1, MSL1, MSLN, MSMB, MSN, MT-ND2, MT-ND5, MTARC1, MTCL1, MTCL2, MTF2, MTG1, MTHFD2, MTMR1, MTMR2, MUC2, MUSK, MVD, MX1, MXD3, MYC, MYD88, MYEF2, MYH9, MYL1, MYL12A, MYL2, MYL5, MYL6, MYL6B, MYL9, MYLK, MYO18A, MYO19, MYO1B, MYO1C, MYO1F, MYO5C, MYO6, MYOF, NAB2, NAGLU, NANS, NAP1L1, NASP, NBL1, NBN, NCAM1, NCAPH, NCK1, NCK2, NCKAP1L, NCOA2, NCOA3, NCSTN, NDC80, NDE1, NDN, NDRG1, NDUFA13, NDUFA2, NDUFA3, NDUFAB1, NDUFB8, NECAP2, NEDD4L, NEDD9, NEFH, NEFL, NEIL3, NEK2, NELFA, NELL1, NELL2, NEMP1, NES, NEUROD1, NEUROD2, NFATC1, NFATC2IP, NFATC4, NFE2L3, NFIB, NFIL3, NFIX, NFKB1, NFKBIZ, NFS1, NHERF1, NIBAN1, NID1, NINJ1, NINJ2, NIPA1, NKD1, NKX2-3, NKX3-1, NLRP1, NME2, NMRAL1, NMT1, NMU, NOCT, NOL7, NOLC1, NOP53, NOS1, NOTCH2, NPC1, NPC2, NPDC1, NPNT, NPPA, NPPB, NPTX2, NPY2R, NQO1, NR1H3, NR3C1, NR4A1, NRAS, NRBP2, NRGN, NRSN1, NRXN3, NSDHL, NSRP1, NT5C2, NTRK2, NUCLEOLIN, NUDC, NUP107, NUP153, NUP35, NUP37, NXN, NXPH2, OAS2, OAZ3, OBI1, OBSL1, ODC1, ODF1, OGG1, OIP5, OLFM4, OLFML2A, OPN3, OPN4, OR11G2, OR7D4, ORC1, ORC2, ORC3, ORM1, OSBPL1A, OSMR, OSTF1, OTC, OTULINL, OTX2, OXCT1, P2RY10, P2RY12, P4HA2, PA2G4, PADI2, PAFAH1B1, PAFAH1B2, PAGR1, PAK1, PAM, PANK3, PAPPA, PAPSS2, PARP1, PARP4, PAX3, PBK, PBXIP1, PCBP4, PCCB, PCDH18, PCDHA2, PCDHA5, PCLAF, PDAP1, PDCD1, PDCD11, PDCD4, PDE10A, PDE4B, PDGFB, PDGFC, PDIA5, PDK1, PDK3, PDK4, PDLIM4, PDPK1, PDPN, PDPR, PDS5A, PECAM1, PEDS1-UBE2V1, PELI1, PELI3, PERP, PEX6, PFDN4, PFKFB3, PFKFB4, PGAP2, PGBD5, PGK1, PGM1, PGM5, PGRMC2, PHACTR2, PHB2, PHC2, PHF21A, PHLDA1, PHLPP1, PHYHIP, PI3, PI4K2B, PIAS3, PICK1, PIDD1, PIK3CA, PIK3CB, PIK3CD, PIK3R1, PIK3R2, PIK3R5, PIP4K2A, PIP4K2C, PITPNM1, PITX2, PKLR, PKP2, PLA2G2A, PLA2G2F, PLA2G7, PLAT, PLAU, PLAUR, PLCB4, PLCG1, PLD1, PLEKHA7, PLEKHB2, PLEKHG3, PLEKHO1, PLIN1, PLK1, PLK2, PLK4, PLLP, PLPP1, PLPP3, PLPP5, PLPPR4, PMAIP1, PMCH, PML, PMP2, PMPCB, PNMT, PNN, POLD1, POLD2, POLD4, POLE2, POLR1C, POLR1G, POLR2A, POLR2D, POLR2E, POLR2F, POLR2G, POLR2K, POLR2L, POLR3B, POLR3G, POPDC3, POSTN, PPARG, PPAT, PPIL2, PPM1A, PPM1G, PPM1L, PPP1R15A, PPP1R17, PPP1R3C, PPP2CA, PPP2R1A, PPP2R1B, PPP2R2A, PPP2R2B, PPP2R2C, PPP2R5B, PPP3CA, PPP3CB, PPP3CC, PPT2, PRAG1, PRAM1, PRCP, PRDM15, PRDX1, PRDX2, PRDX4, PRELP, PREX1, PRF1, PRG3, PRG4, PRICKLE1, PRKAB1, PRKACA, PRKAG3, PRKAR1A, PRKAR1B, PRKCA, PRKCB, PRKCD, PRKCG, PRKCI, PRKD3, PRKDC, PRKN, PRKRA, PRNP, PROCR, PROS1, PROZ, PRP4K, PRRC2C, PRRT1, PRRX1, PRSS8, PSAP, PSAT1, PSCA, PSENEN, PSG1, PSIP1, PSMA1, PSMA2, PSMA3, PSMA7, PSMB1, PSMB10, PSMB2, PSMB5, PSMB6, PSMB8, PSMB9, PSMC1, PSMC2, PSMC3, PSMC4, PSMC5, PSMC6, PSMD1, PSMD10, PSMD13, PSME3, PSME3IP1, PSMG1, PSPH, PTEN, PTGER4, PTGES, PTGES3, PTGIS, PTGR1, PTGS1, PTGS2, PTH, PTMA, PTN, PTP4A2, PTPN14, PTPN21, PTPN3, PTPRK, PTPRR, PTPRT, PTX3, PUM3, PURB, PWP1, PXK, PXMP2, PYCR1, PYGM, PZP, R3HDM4, RAB11A, RAB31, RAB33B, RAB3D, RAB40B, RAB6A, RAB8B, RABGAP1, RABGGTA, RABGGTB, RAC1, RAC2, RAC3, RACGAP1, RACK1, RAD17, RAE1, RAF1, RAG2, RAMP2, RAN, RANBP1, RANBP2, RAP1A, RAP1GDS1, RAPGEF1, RARB, RARG, RARRES2, RASA3, RASA4, RASGRF1, RASGRP2, RASGRP3, RASSF1, RB1, RBBP4, RBBP7, RBCK1, RBFOX2, RBM34, RBM7, RBMX, RBP1, RBP7, RBPJ, RBPMS, RCAN1, RCBTB2, RDX, REC8, RESF1, REST, RET, RFC2, RFC3, RFC5, RFK, RFNG, RFTN1, RGCC, RGMA, RGS1, RGS12, RGS16, RGS2, RGS20, RGS3, RGS6, RHOA, RHOB, RHOBTB3, RHOC, RHOF, RHOG, RHOH, RIBC2, RICTOR, RIDA, RIN2, RIOK3, RIOX2, RIPK4, RIT1, RMND5A, RNASEH2B, RND1, RND3, RNF113A, RNF114, RNF141, RNF149, RNF151, RNF19B, RNFT2, RP2, RPA1, RPA2, RPL10, RPL10A, RPL13A, RPL18A, RPL26, RPL27A, RPL29, RPL35, RPL36A, RPL38, RPL4, RPL5, RPLP0, RPP40, RPRD1A, RPS12, RPS21, RPS29, RPS3, RPS4X, RPS5, RPS6KA1, RPS6KA2, RPS6KA3, RPS6KA4, RPS6KA5, RPS6KB2, RPSA, RPTOR, RPUSD3, RRAS, RREB1, RRM1, RRM2, RRN3, RSAD2, RSPH1, RSPO2, RSPRY1, RTKN2, RUNX1T1, RUNX3, RUSC1, RUVBL1, RUVBL2, RXRA, RYBP, RYR1, S100A10, S100A11, S100A8, S100A9, S100B, S100P, SALL4, SAMHD1, SANBR, SAT1, SATB1, SAV1, SBF2, SBNO1, SBSPON, SCARA5, SCARB1, SCD, SCD5, SCFD1, SCG5, SCGB1A1, SCHIP1, SCIN, SCN8A, SCN9A, SCRN1, SCT, SCUBE2, SCYL2, SDC3, SDC4, SDCBP, SDCBP2, SDHA, SDHAF1, SDHC, SEC14L1, SEC23A, SEC24B, SEC24D, SEC61A1, SEC62, SECISBP2L, SEH1L, SELENOP, SELENOW, SELL, SENP6, SENP7, SEPTIN4, SERF1A, SERPINB1, SERPINB2, SERPIND1, SERPINE1, SERPINF1, SERPINI1, SESN1, SESN3, SETD6, SETX, SF3B1, SFMBT1, SFPQ, SFTPB, SFXN3, SGK1, SGPL1, SGPP2, SH2D1A, SH3BGR, SH3BP4, SHBG, SHC1, SHC2, SHMT2, SHROOM2, SHTN1, SIAH1, SIPA1, SIX5, SKI, SKP1, SLA, SLAMF1, SLC16A3, SLC17A5, SLC18A2, SLC1A2, SLC1A4, SLC24A1, SLC24A3, SLC25A12, SLC25A23, SLC25A31, SLC25A36, SLC25A4, SLC25A46, SLC25A51, SLC26A11, SLC26A6, SLC29A1, SLC29A3, SLC2A10, SLC2A3, SLC2A5, SLC2A9, SLC30A7, SLC30A9, SLC34A2, SLC35B1, SLC35B4, SLC35D2, SLC39A8, SLC45A3, SLC47A1, SLC4A7, SLC50A1, SLC67A1, SLC6A19, SLC6A20, SLC6A5, SLC7A2, SLC7A3, SLC8A3, SLC9A7, SLPI, SMAD3, SMAD4, SMAGP, SMARCA2, SMARCA4, SMC4, SMC5, SMOX, SMPD4, SMU1, SMURF1, SMURF2, SNAP25, SNCA, SNRNP200, SNRPB2, SNRPD1, SNRPF, SNTA1, SNX10, SNX8, SOCS1, SOD2, SOD3, SOS1, SOX4, SOX8, SP4, SPAG5, SPARC, SPATA13, SPATA17, SPDL1, SPESP1, SPI1, SPIC, SPINK5, SPIRE2, SPP1, SPRED1, SPRR3, SPSB4, SPTBN1, SPTLC2, SPTSSA, SRC, SRCAP, SRD5A1, SRD5A3, SRGN, SRM, SRPK2, SRPRB, SRSF1, SRSF6, SS18, SSR1, SST, SSX1, SSX4, ST13, ST3GAL2, ST3GAL6, ST8SIA6, STAB1, STARD8, STAT1, STAT3, STAT5A, STAT5B, STC2, STIP1, STK25, STK31, STK39, STMN1, STOML2, STRBP, STT3A, STX16, STX3, STX6, STXBP1, STXBP5L, SUCLA2, SUCLG2, SUMO2, SUPT5H, SUSD4, SYCP1, SYNE1, SYNGR1, SYNM, SYT13, SYTL1, TAB1, TAB2, TACSTD2, TAF10, TAF1B, TAGAP, TAL1, TAP1, TBC1D4, TBC1D9, TBCA, TBL1X, TBL1XR1, TBP, TC2N, TCEA1, TCEAL9, TCEANC2, TCF3, TCF4, TCF7, TCF7L2, TCIM, TDRD7, TEAD4, TEKTIP1, TEN1, TENM4, TENT5A, TERT, TES, TEX261, TF, TFAP2B, TFDP1, TFF1, TFF3, TFRC, TGFA, TGFB3, TGFBI, TGFBR2, TGFBR3, TGM2, THBD, THBS1, THOC1, THRSP, THY1, TIAM1, TIE1, TIGAR, TIMM17A, TIMM21, TIMP1, TIPIN, TLE1, TLE2, TLE3, TLN1, TLR2, TM4SF1, TMC6, TMCC1, TMCO6, TMEM120A, TMEM165, TMEM223, TMEM245, TMEM263, TMEM35A, TMEM38A, TMEM50A, TMEM98, TMPO, TMPRSS4, TMSB15A, TNFAIP3, TNFAIP6, TNFRSF12A, TNFRSF19, TNFRSF1A, TNFRSF1B, TNFRSF25, TNFSF13, TNFSF8, TNIP1, TNNI2, TNS2, TOB1, TOB2, TOM1L2, TOMM20, TOMM22, TOMM70, TOP2A, TOP3B, TOPBP1, TOR4A, TOX4, TP53, TP53BP2, TP63, TP73, TPM2, TPP1, TPPP3, TPR, TPX2, TRAF4, TRAFD1, TRAIP, TRAK1, TRAM2, TRAT1, TREM2, TRIAP1, TRIB2, TRIM22, TRIM25, TRIM26, TRIM47, TRIM59, TRIO, TRIP11, TRIP6, TROAP, TRPM7, TSC2, TSC22D1, TSEN34, TSHZ1, TSHZ3, TSPAN1, TSPAN31, TSPAN4, TSPAN9, TSPYL4, TST, TTC17, TTF2, TTK, TTLL1, TTLL4, TTR, TUBA1A, TUBA1C, TUBA4A, TUBB2A, TUBB2B, TUBB3, TUFT1, TUSC3, TWF1, TXN, TXNIP, TXNL1, TXNRD1, TXNRD2, TYMS, TYROBP, UACA, UAP1, UBE2B, UBE2C, UBE2F, UBE2G2, UBE2H, UBE2M, UBE2R2, UBE2S, UBE3A, UBN1, UBN2, UBR5, UBXN10, UBXN7, UCHL5, UGCG, UGT1A3, UGT1A4, UGT1A7, UGT2A3, UGT2B10, UGT2B11, UGT2B15, UNC5B, UNG, UPP1, UQCRH, USF1, USF2, USP1, USP15, USP22, USP34, USP37, UTP25, UXT, VAMP8, VAV2, VAV3, VBP1, VCAM1, VCL, VDAC2, VDR, VEGFA, VENTX, VHL, VIM, VKORC1, VOPP1, VPREB1, VPS28, VPS4B, VPS53, VRTN, VSNL1, VTI1A, VTN, WARS1, WDR33, WDR47, WDTC1, WFDC1, WIF1, WNT9B, WSB1, WSB2, WWC1, WWOX, WWTR1, XBP1, XPO7, XRCC1, XRCC5, YES1, YIPF1, YJU2, YRDC, YWHAB, YWHAE, YY1AP1, ZAP70, ZBTB32, ZBTB44, ZC2HC1A, ZC3H13, ZDHHC14, ZEB2, ZFAND2A, ZFAND3, ZFP36L1, ZFP36L2, ZKSCAN1, ZMAT3, ZMAT4, ZMYM2, ZNF154, ZNF185, ZNF212, ZNF274, ZNF318, ZNF367, ZNF404, ZNF43, ZNF512B, ZNF521, ZNF543, ZNF582, ZNF638, ZNF678, ZNF688, ZNF696, ZSWIM4, ZWINT
